Paper: PMC6136249
Source: Rummagene, which extracts columns of genes from supplementary tables. Genes are given as human symbols even where the study used another organism, and not in the table's order.

Column: v1.xml-Table_1-Gene_target
Genes (8): PDGFA MMP9 CCND1 ITGAV MMP2 VCL PTGS2 TP53
